Paper: PMC12501401
Source: Rummagene, which extracts columns of genes from supplementary tables. Genes are given as human symbols even where the study used another organism, and not in the table's order.

Column: EJI-55-e70069-s001.pdf-0-Activation_and_functional_markers
Genes (13): NT5E, KLRG1, CTLA4, SELL, HAVCR2, ENTPD1, CD69, CD44, ITGAE, ICOS, TNFRSF4, CD5, CD38
